Source: Rummagene, which extracts columns of genes from supplementary tables. Genes are given as human symbols even where the study used another organism, and not in the table's order.

Genes (11): ATP5PF, F10, F11, F12, F2, F3, F5, F7, F8, F9, MAMLD1
Column: TSWJ2014-959741.nxml--Formulation_code
Caption: all the batches and size distribution plots for the optimized batches are given in **Table 3**  Composition and characterization of niosomal formulationsF1F2F3F4F5F6F7F8F9F10F11F12F13F14F15F16F17F18F19F20

Paper: PMC3929577
